Paper: PMC12564354
Source: Rummagene, which extracts columns of genes from supplementary tables. Genes are given as human symbols even where the study used another organism, and not in the table's order.

Column: entropy-27-00993.nxml-Table_1-Element_1
Genes (5): PRB3 C6orf47 BAG6 CLIC1 GPANK1
